Paper: PMC10724390
Source: Rummagene, which extracts columns of genes from supplementary tables. Genes are given as human symbols even where the study used another organism, and not in the table's order.

Column: ADVS-10-2303535-s002.xlsx-Site_quant_Normalized-Unnamed_4
Caption: succinyl 4D mass spectrometry analysis results demonstrated that SUCLG2 could also be succinylated (Table **S2**)  Supporting Information  Click here for additional data file
Genes (284): ATP5F1B, ETFB, NAXE, YARS2, PHB2, RPS25, ATP5PO, SLC25A6, HSP90AB1, SQOR, ANXA2, AKR1C3, PDIA3, NDUFA9, OGDH, HSPA5, MRPS23, MRPS18C, SLC25A1, PGD, CANX, ACAD9, GLS, SOD2, NIPSNAP1, ERLIN2, MTPAP, PLPBP, PTGR1, IDH3B, WARS2, ACTB, ACTG1, NARS2, CYC1, SLC25A24, COX4I1, H4C1, CRYZ, RPS27A, PFKP, H2AC14, VDAC3, MECR, UBB, PUS1, H1-2, AK3, GLDC, STOML2, RIDA, H2BC13, RPN1, ATP5F1E, DLST, RARS2, ACSF2, NPM1, HADHB, RPS6, BPHL, SLC25A5, TUFM, MARS2, HSDL2, SSBP1, ECHS1, IDH2, ECI2, ELAC2, CPS1, H2AJ, MRPL45, MRPL53, TXN, PTGES2, H2BC9, YWHAZ, PPIB, ALDOA, UQCRC1, DAP3, FAHD1, LDHA, PGK1, ETHE1, GATD3, MRPL12, HSPA8, HDHD5, SUCLA2, KRT1, MTHFD2, CYCS, H3C1, HARS2, ATP5PB, EEF1A1, DECR1, PKM, PARK7, H3C15, PTRHD1, DARS2, ATP5F1A, ECI1, RPL18A, TFB2M, EARS2, DLD, SHMT2, FASTKD1, ETFA, PCK2, COX5B, HSD17B10, AGR2, KRT7, CCT8, EEF2, KRT10, GGT1, MRPL39, H2AC11, H2BC3, MRPS22, ACOT2, PDE12, HSPA9, H2BC17, UQCRHL, HADHA, CARS2, ALDH4A1, NDUFB6, NUBPL, ATP5MG, UBC, ALDH1A1, H1-3, AKR1B10, P4HB, DLAT, G6PD, NUDT9, RPS21, ALDH1B1, TXNRD2, RPS4X, CS, HSPE1, GRPEL1, HNRNPC, FH, SDHA, TXNRD1, RPS13, H2BC21, ACSS1, ATP5F1C, ME2, IARS2, LOC102724023, GSR, YWHAQ, MRPS18B, ACO2, CCT3, D2HGDH, LARS2, GARS1, GSTK1, GPI, H3-4, PC, ATP5PD, SUCLG2, NDUFA5, THEM4, PDHA1, HIBADH, PPIF, PNPT1, LRRC59, ALDH9A1, MRPS25, OSGEPL1, H2BC18, ACOT9, AK4, NIPSNAP2, SARS2, CRAT, ECHDC1, H2BC4, ACTN4, PYCR2, HINT2, H2BC15, H3-3A, ALDH7A1, KRT8, PSMB2, AUH, TKT, MRPL47, FASTKD4, GAPDH, PDIA4, ACOT1, ACOT13, AFG3L2, HSP90B1, ACOT7, MRPS27, ERLIN1, MTHFS, FECH, ANXA1, GOT2, CLTC, IDH3A, ALDH18A1, FAM162A, UQCRC2, LACTB, ACADM, ACADVL, NQO1, H2AC12, H2BC5, PHB1, IDE, RPL11, TRAP1, DNAJA3, PGRMC2, PRORP, S100A10, BCKDHA, TST, H1-4, CISD3, ACAT1, NIPSNAP3A, ALDH2, H2AC20, GLUD1, VIM, MDH2, FASTKD3, ECH1, ATP5PF, HSPD1, OXSM, LRPPRC, H2BC14, HADH, ACAA2, PLEC, UBA52, H2BC26, ALDH3A1, UQCRH, MRPS9, RPS3, BCAT2, HSP90AA1, OAT, PITRM1, ENO1, PMPCA, RPS28, MCEE, H2AC18, PRDX1, SLC3A2, HIBCH, SLC25A3, KRT18, NME4, MRPS18A, PPA2, RPL23
